Paper: PMC6795697
Gene lists read by software from the paper's tables and supplementary files (Rummagene). Names were converted to human gene symbols, whatever the organism studied; row order is not kept.

Column: fphys-10-01188.nxml--Myokine
Caption: (p = 0.004), IL-15 (p = 0.018), and BDNF (p = 0.025) increased post-exercise (**Table 3**)  Post-exercise response of myokines detected in serum of pregnant and non-pregnant women following the acute bout of treadmill walkingFGF21EPOSPARCOncostatinFABP-3FSTL-1FractalkineIL-15BDNF
Genes (5): BDNF, EPO, FGF21, IL15, SPARC
